Paper: PMC3927633
Source: Rummagene, which extracts columns of genes from supplementary tables. Genes are given as human symbols even where the study used another organism, and not in the table's order.

Column: elife01460s001.xls-A-Unnamed_1
Caption: pre-miR-146a/G, TargetScan analysis identified 20 mRNAs with potential miR-146a binding sites in the 3′-UTR (**Supplementary file 1A**)  (A) List of genes down-regulated by both pre-miR-146a/C and pre-miR-146a/G with miR-146a seed sequences (by TargetScan). (B) Genotyping of patient samples for BRAF and NRAS mutations. (C) Mutant BRAF, mutant NRAS and miR-146a C and G allele frequencies. (D) Melanoma SNP dataset analyses for pre-miR-146a/C and pre-miR-146a/G frequencies. (E) Primer sequences for qRT-PCR analysis; clone ID and catalog numbers for shRNAs (Open Biosystems); antibodies used; source and concentration of chemical inhibitors used.DOI: http://dx.doi.org/10.7554/eLife.01460.034
Genes (18): VBP1, SLC39A1, IRAK1, BCL11A, STRBP, VASN, SLC10A3, CASK, NUCKS1, CARD10, SLC38A1, CASZ1, FLOT2, STC1, DCAF12, CDS1, USP3, CCDC6
